Paper: PMC12513369 (part 5 of 5)
Source: Rummagene, which extracts columns of genes from supplementary tables. Genes are given as human symbols even where the study used another organism, and not in the table's order.

Column: gutjnl-74-6-s004.xlsx-blood-_CD34-Unnamed_2
Genes (293): CORO1A, TPM4, YWHAB, RNASEK, DEK, KDM5A, CYSTM1, CCNL1, YWHAH, MT-ATP8, MSN, PGD, KPNB1, DUT, CELF1, CNN2, CLEC12A, EIF4G2, LGALS1, GNAI2, MACROH2A1, CHD4, TKT, ACTG1, DMXL2, BAZ2B, ZNF207, MT-ND1, SPTBN1, RHOA, SF3B2, CAPZA1, NIPBL, RUNX1, MPO, DDX17, SMC1A, ARPC5, NKG7, FAM120A, SKAP2, TRIP12, S100P, PLSCR1, STOM, LCN2, CDK6, HMGB1, GRN, ZEB2, H4C3, OGT, LBR, FTL, RAB32, SORL1, TOP2B, GPI, IQGAP1, TPM3, TMEM123, TNFAIP8, RAB31, CEACAM8, LRRFIP1, XRN1, PFN1, SREK1, PSMB3, MED13L, DEFA4, MIS18BP1, IKZF1, FAM107B, KIF5B, RNF213, VPS35, SRSF4, MACF1, FOLR3, CYP4F3, MICOS10, CELF2, MT-ND4, KMT2A, OAZ1, SERF2, TMSB4X, HNRNPA3, WNK1, CCPG1, NCKAP1L, EIF3A, S100A10, RPA3, ATP6V0C, SPCS3, BZW1, CCDC88A, GSN, CYBB, PKM, DEFA3, ANAPC11, IRF2BP2, MT-CO3, ADD3, PHIP, CYRIB, CST7, PAPOLA, ACTN4, RNASE2, HMGB2, ANXA11, S100A9, TSPAN2, DICER1, RCSD1, CLTC, MAPK14, ACTR3, NUCB2, SMC4, MBD4, EWSR1, TUBA1B, SRSF1, BCLAF1, HNRNPA2B1, ATP8B4, DBI, FYB1, IRAK3, ROCK1, FCER1G, PGLYRP1, CEP350, SERPINB1, RAD21, MT-ND2, SMARCA2, LENG8, ANP32E, HSP90B1, NCOA4, CEACAM6, NDUFA13, NCF4, RGL4, ELANE, ANXA3, LAIR1, BLOC1S1, TNFSF13B, DIAPH1, PGK1, SCAF11, LYST, GDI2, LTF, PRKCB, TRA2B, SRGN, TSPO, CSF3R, MRPL51, S100A6, SFPQ, MSRB3, CANX, RAP1B, H2AZ2, GSTO1, MYL6, STT3B, PRDX5, NCOR1, RFLNB, CTSS, CMTM6, ARPC1B, NT5C2, BTG1, ACTB, S100A11, PRKDC, FAM111A, UGCG, GNB1, WSB1, RTN4, ARPC4, GYG1, ATF4, SRPK1, PTPN7, MTDH, HMGN2, TAX1BP1, GLRX, MYB, VCP, SMCHD1, PADI4, HSPA5, MBNL1, EMB, MT-ND5, SF1, PTP4A2, HSP90AA1, CAP1, HNRNPH1, LAMP2, SLPI, MX1, GCA, CAT, KAT6A, OGA, LYZ, TYROBP, BPI, RAB27A, DAZAP2, LNPEP, HIPK1, CSNK1A1, SUGP2, CLINT1, AIG1, PLEK, MS4A3, WASHC4, SMG1, CALM1, CTSG, SYNCRIP, H2AZ1, KMT2C, MGST1, TRIM38, SON, DOCK8, ADAR, ARID1B, LITAF, EIF2AK2, SPN, ANKRD11, HNRNPU, S100A8, ALOX5AP, INPP5D, CTSD, ACAP2, MCTP2, ACTR2, PLAC8, CALM3, POLR2J3, ARPC2, P4HB, MNDA, ADGRE5, YWHAZ, RIOK3, VIM, RTN3, GTF2I, ATP6V0B, BASP1, ZC3HAV1, MYH9, XPO1, TENT5A, SRSF2, PJA2, KLF6, PPP1R12A, C6orf62, JPT1, RBPJ, MKI67, ARFGEF1, SRSF10, TUBB, LCP1, SYK, CD24, BAZ1A, CPNE3

Column: gutjnl-74-6-s004.xlsx-blood-_CD34-Unnamed_3
Genes (234): NKTR, CLK1, ANKRD36C, RPS20, RPS29, HLA-DPA1, CASP4, CETN2, CTSW, SMIM26, COX7C, CXCR4, TFPI, LRBA, RPL11, SLU7, CLEC2B, RPL15, GMPR2, HEMGN, AMD1, COMMD6, RPL34, HSPA1A, MRPS21, HADHB, ADH5, PFDN5, MAGED2, RPS27A, SSR2, RPL22, TCEAL9, EIF3I, NRIP1, CHD9, ARL4A, TIA1, TUBA1A, TOMM7, AHNAK, CLEC9A, RPL30, RPL32, HLA-DQA1, ARLN, RPL35, CFAP68, HLA-DQA2, HLA-DRB5, CLIC1, RPL41, ADPRM, RPL3, RPL7A, AIF1, ANKRD12, TAF1D, LIMS1, VMP1, RPS27, LDHA, SOCS2, UXT, ARHGAP15, CFH, ARHGEF3, RPL19, DUSP1, CASP8, UGP2, ANGPT1, PSMD4, MECOM, MTRFR, BTF3, RPS8, BORCS7, DDX5, RPS3, AGPS, TMEM258, ANKRD28, SNRPD2, CDADC1, ESD, SSBP2, RPL23A, FHL1, TSC22D3, RPS3A, NACA, RPSA, TMSB10, UBA52, CAPZA2, CFAP36, UBB, AKR1C3, HNRNPA1, EIF3E, MT-CO1, MLLT3, PRDX1, RPL10, PCDH9, MSMO1, CD59, HSPA1B, RPL4, CEP70, PRORP, RPS23, RPL27, RPL7L1, RPL36AL, CCNB1IP1, RPL10A, RPL37, RPS9, RHOC, RPL21, UQCRB, LXN, RPL9, CLU, FDPS, MED21, RPS18, CUEDC2, RPL35A, FKBP5, PTPRC, GAPDH, RPS19, CA5B, LETMD1, GOLGB1, RPL5, CSRP1, H2BC9, UQCRC2, PLCG2, RPL38, RPS15A, RPL31, CD53, DST, PIH1D1, TAGLN2, CYTIP, APEX1, MEIS1, RPL26, ARHGDIB, TXNDC9, MYL6B, RPS4X, RPL36A, ENO1, RPL17, EIF4A2, DNAJB1, HLA-DMA, RPS24, EIF3D, IL18, ZMAT1, CD69, ATP5F1E, LRRC75A, CARD8, NDUFA5, H2AC6, RPL13A, IPO11, MYADM, IGBP1, ANXA2, H2AC8, ITPR1, FAU, SYPL1, TXNIP, GBP2, SPOP, RPL39, IFITM3, RIPOR2, MED28, MT-ND4L, CHD2, TCEAL4, ESCO1, EIF3L, NPM1, RPS25, RPS12, ALS2, ARL6IP5, TTC9C, GUCY1A1, RACK1, LAPTM4A, EEF1A1, CD9, SNX2, EIF3H, OST4, MYCT1, GIMAP7, GLUL, MMRN1, CD52, ANXA1, RPS26, MGST3, RPLP0, DYNC1I2, RPL37A, EIF2S3, RBIS, RPL24, UBC, HLA-DRA, ELMO1, CCT8, ALDH1A1, PIM1, EEF1G, RAB11A, GIMAP2, SFXN3, H1-2

Column: gutjnl-74-6-s004.xlsx-blood-_CD34-Unnamed_4
Genes (434): APEX1, NPM1, ARL2, ST13, DRAP1, CCT3, MPP1, NDUFB8, RPL14, MT-CO3, BLVRA, RTRAF, MRPS23, COPS3, TPP2, PPIB, PTBP3, LSM5, OCIAD1, SNRPC, CBX3, VPS28, TMEM141, RPL23A, PLIN2, SSR3, HSP90AB1, HPGDS, TTC1, VDAC3, RBM3, TUBA1B, PPIA, NASP, BMP2K, EXOSC8, RAB8A, SNRPN, BRIX1, TMEM126A, ELOC, RIF1, LTAP1, S100A4, PSME2, SEC61B, HNRNPA2B1, SNRPD3, PTMA, COX6A1, TUBA1C, ITGB1, NDUFV2, GNL3, UBE2V2, DDX18, PDZD8, CTNNBL1, STMN1, SSBP1, SMC1A, PSMD9, UROD, IMPDH2, HNRNPF, RPS16, LXN, CCT5, SH3BGRL, MRPL52, LAMTOR1, TXN, SOD1, SERBP1, CD38, MT2A, POLR2J, SARNP, CDC5L, ADSL, TMEM50A, RPL4, HLTF, NDUFS4, BRK1, ILF2, SRP14, SNRPE, MORF4L2, PSMB5, TMEM14B, TIMM9, COX6C, FKBP3, SERF2, GHITM, RCC2, SSB, RPL7, ESF1, HNRNPA1L3, PNN, MRPS33, NONO, PFDN2, NUDT1, MGST2, EIF4E2, IFT25, REXO2, PSMC3, NME1, DGUOK, BCLAF1, POLR1H, SMC2, CHCHD3, DNAJC19, SUPT16H, SLA, HMGA1, PCLAF, CNBP, HSPD1, EIF5A, ATP5F1B, RPL22L1, CNPY2, SF3B6, NDUFA2, MRPL36, NOP10, EIF2A, EEF1E1, NDUFA6, BANF1, RPL15, UBE2N, TFRC, ZMYND8, ITPR2, CNRIP1, PAICS, NIT2, SRSF7, DDX21, RPL6, STMP1, PKIG, GGCT, RPL26L1, STAM, PDIA6, EMC4, PSMA2, HSD17B10, PDCD4, DNAJC15, NUCLEOLIN, NSMCE1, ATP5PO, COPS6, PSMB1, ATP5MC1, PSMB3, NIFK, PA2G4, EIF2S1, MT-ATP6, FADS1, TESPA1, UQCRH, LARP1, ACIN1, CCDC28B, CENPW, EEF1B2, PRDX3, FBL, MAGOH, SPCS2, NCBP2, PBX1, RPS10, HNRNPDL, LAMTOR5, AP2M1, ANP32A, CDK4, ACTL6A, NMI, ABRACL, MRPL47, RPL17, MRPL27, PHACTR4, ERH, POLR2L, COXFA4, MT-ND5, TMEM14C, PRDX2, FUBP1, NAA38, SMC3, MRPL13, HSPA8, PLEK, TXN2, EIF3I, RFXANK, UQCRQ, ACP1, UBE2L6, BLVRB, SLC40A1, LARS1, MRPS18C, PCBP1, GTPBP4, FDPS, CAT, RPS7, RPLP0, SOD2, SLIRP, BEX4, SSR4, HNRNPR, CSNK2B, EREG, POLR2F, BCCIP, HNRNPA1, LAMTOR2, CASP3, ZFP36L1, PARK7, CFL1, LDHB, EIF4G3, MRPL1, RBM8A, EIF4A1, RPL7A, COPS2, POLR2K, HMGB1, SNX5, MYC, SNRPD2, CYCS, TLN1, RPL12, NDUFC2, HMGN3, EEF1G, TOMM5, SINHCAF, RSRC1, NOP58, RPL5, PARP1, PDCD5, UBE2L3, PSMC5, PIP4K2A, RPL10A, TMSB4X, GTF3C6, NAP1L4, UQCC2, IARS1, FBXO7, HSP90B1, VBP1, CALM2, TRMT112, COX7A2, NDUFS5, BUD31, CUTA, DDX46, WDR83OS, NUCKS1, CKAP2, LSM3, STAT5A, HMGB2, PMF1, NDUFA13, PRKDC, EIF3M, S100A6, PRKACB, TAF9, SF3B5, MRPL54, FAM162A, STRAP, BZW1, PRDX6, ICAM2, TFAM, NOL8, COMMD4, CENPX, SUMO1, ZC3H15, NFE2, TIMM8B, NDUFB2, RSL1D1, DHX9, SNRPG, LSM6, SUB1, ZEB2, MICOS10, HSP90AA1, NIPSNAP3A, METTL5, MRPL51, CCT7, PHF6, SYNCRIP, SNRPB, CCT2, PCNA, SLC25A5, CEBPZOS, XRCC6, HSPE1, CD36, DYNLL1, HDAC2, RBMX, RPSA, TUBB, RPA3, ABCE1, CDK6, SPCS1, DKC1, TXNL1, MDH2, DECR1, SNRPB2, SRI, COA4, CCT8, FABP5, DCTPP1, CDC123, ENSA, HBD, MCM7, CPA3, EIF5B, EIF3A, RPL13A, PSMD7, DAD1, PHB1, TOMM6, KGD4, OSTC, MT-CO2, NET1, SNRPF, MRPL20, HMGB3, POLR2H, PRMT1, SOX4, CCT6A, EIF6, MAP7, RPS5, CKS2, ATP5MF, RPS17, HSPA9, PSMB6, RPL18A, XRCC5, CHCHD1, C12orf57, NHP2, SUMO2, CD63, RAN, ITGAE, COX7B, NBDY, DYNLRB1, PDHB, POLR2G, POLE3, RNF130, HBS1L, SEC11A, EBNA1BP2, TRMT10C, RPL23, MRPL21, RBX1, NDUFB6, ANP32E, SRSF3, TOP2B, SNU13, ERCC1, PSMD14, PFDN4, RPS6, MAT2A, NDUFA8, U2SURP, NOP56, HNRNPC, IL1B, ATP5MC3, SNRPD1, RSU1, YBX1, HNRNPAB, POLR1D, EBP, H2AZ1, CACYBP, TPI1, BZW2, YWHAE

Column: gutjnl-74-6-s004.xlsx-blood-_CD34-Unnamed_5
Genes (387): STUB1, GADD45GIP1, APLP2, PPP1CA, SSBP4, RPL36A, RNASEH2C, UBTF, MZT2B, RPL34, HCST, LAGE3, RPS21, PHPT1, GYPC, H2AZ2, RTF1, METTL26, CALR, NDUFA11, CYTL1, RPS29, RPL37A, SRSF9, NDFIP1, APRT, APPL1, AURKAIP1, NDUFAF3, ATP5MK, CD302, VKORC1, TNFRSF14, POLR2L, FKBP1A, CD44, HBA2, TLN1, ANP32B, ATP5MJ, COX7C, RPS11, RPL39, RPL8, RPL35A, MRPL57, MIF, ASAH1, HLA-DRB1, MBOAT7, NDUFAB1, TIMM13, EIF3F, HLA-B, PTGES3, IGFBP7, HLA-A, TCF25, NPDC1, EIF1AY, GIMAP1, PTTG1IP, NDUFS8, COMMD7, CRHBP, DSTN, H1-10, SERBP1, RALA, GSDMD, UQCR11, MT-ND3, EIF5A, VDAC1, ALKBH7, KMT2A, RPL28, PYURF, MRPS24, HEBP1, CARD19, H3-3A, PTRHD1, HBB, VAMP2, FTH1, UBE2I, SNX3, EID1, NDUFS6, TRAPPC5, UBXN1, COMMD6, ETV6, TMEM165, RPS2, ISCU, LSM2, CCDC85B, KAT6B, OST4, MEF2C, DIPK1B, AIF1, LYL1, CHCHD2, MPC2, TMED3, IDS, TOMM7, STOML2, CHCHD10, GNG5, MACROH2A1, DNAJC1, CD164, HLA-DPB1, SRRM2, PHB2, TAF10, LSM7, CD74, ITM2B, TLE5, RPLP2, PPP1R14B, LSM4, NME4, YPEL3, DDAH2, ATP5F1D, SARAF, REXO2, RPS25, TSC22D1, YY1, ARPC2, XBP1, ZNF428, RNASET2, PYCARD, HMGA1, DPM3, PPDPF, SOD2, EEF2, UPF3A, RPL31, PPP4C, TUFM, EIF1, PDCD5, ICAM3, PFN1, FKBP8, DUT, TXNL4A, RPS15, NDUFB7, HBA1, ATP1B3, KRT10, RNASEH2B, SYNGR1, ATP5IF1, SLC25A3, ITM2C, RPL23, PAIP2, YBX1, SLC25A6, RPS17, HLA-DPA1, TOMM20, CD99, ARPC1B, EGFL7, RPL30, NOP53, ROMO1, LSM14A, MRPL34, PFDN2, DDT, MRPL16, JUND, NAP1L1, CYBA, BAALC, ATP6AP2, COX8A, TCEA1, PGLS, TMEM256, RBCK1, ARMH1, STAT3, TRAM1, RPS27, NDUFB10, NT5C, SF1, ZFAND6, HNRNPA0, RPL36, GPX4, MLF2, FERMT3, TKT, PRELID1, GATA2, PRPF6, PDCD2, TSTD1, COPE, LYSMD2, ATP6V0C, RABAC1, PSMD8, RAB34, PNRC1, SIVA1, SNRNP70, NPR3, IQGAP2, PTMA, KHDRBS1, PSMA7, NDUFC1, H2AC25, LMAN2, PPA1, VPS51, PDCD7, RPL18A, CCT4, MDK, COX5B, HSPB1, NME3, CPNE1, ELOB, BACC1, S1PR4, ZNRF1, BAX, MTPN, ARL6IP4, TNRC6B, ABHD14B, NME2, ECHS1, NUDC, RAC1, RAB14, COX5A, MRPS34, RPS14, MSRB3, ALDH1A1, TSPO, SMDT1, COMT, GABARAPL2, BBLN, DPP7, LMO2, TRIR, SELL, LY6E, CCT6A, UQCRFS1, WASF2, RANBP1, HNRNPM, VIM, VDAC2, CST3, ZFP36L2, PARP1, YWHAQ, NDUFB11, RPL37, ZNF706, NOL7, CALHM6, RPL35, LIMD2, HLA-C, RPL22, EIF3G, METTL9, FBL, TNFRSF1A, NENF, HLA-E, PDCD6, MICOS13, IRF1, CCNI, MRPS15, ATP5F1B, H2AJ, MZT2A, PRSS57, RPS20, CD81, ATP5ME, RAB2A, NAA38, SPINT2, UBE2D2, C1QBP, MRPL41, NSA2, RPL41, RGS10, EVA1B, CXXC5, SERP1, TOP1, EBPL, CAMLG, GTF3A, TMEM230, BSG, MLEC, LMAN1, R3HDM4, PABPC1, PRKDC, SSU72, RPS15A, HHEX, GUK1, APBB1IP, FIBP, EIF3L, SERPINB6, EIF5, EMP3, JTB, CRYGD, CHST12, MPG, DCTN2, PSMB10, RPL38, MPLKIP, PEBP1, RPL13, CLTA, EEF1D, NDUFS3, BRI3, CAPNS1, NDUFA3, NDUFB1, REX1BD, YBX3, RHEB, CSF3R, YTHDF2, PTMS, LAPTM4B, HEBP2, SPINK2, RALBP1, RAB32, BAG1, EIF1AX, EMC6, ADAM28, RPL18, PSIP1, DNAJC4, RSBN1L, NUDCD2, CAPZB, SEM1, SELENOH, CAMTA1, RPS28, HMGN1, RPS4Y1, UBE2B, POLD4

Column: gutjnl-74-6-s004.xlsx-blood-_CD34-Unnamed_6
Genes (549): PARVG, RPL34, LSM4, SRSF9, CD74, DPP7, NDUFA3, APP, SARAF, MYDGF, APRT, PRMT2, A1BG, MDK, ATP5F1D, CSK, H2AC25, RPS21, RPS26, PPP1R14B, JUND, TOP1, H2AC11, SELENOK, MBOAT7, SYNGR1, STAT3, RPS14, PET100, PSMA7, RANBP1, RPS19BP1, POLD4, PBXIP1, ATP1B3, EIF2S2, KDELR1, ZNF706, ATP1B1, RERE, VAMP5, CD69, RSBN1L, WAS, IFI27L2, EID1, H2BC15, FIBP, CSTB, ATP5ME, COMT, IER2, NENF, GPX4, CHMP2B, FOXN3, MRPL11, TSC22D3, GUK1, ITM2C, HLA-C, WASF2, PPP1R15A, BCL7C, RNASEH2C, GTF2F1, UPF3A, FMNL1, EIF5, TSC22D1, HMGA1, PFDN1, CD81, MCRIP1, CYTL1, PDLIM1, RHEB, TOMM7, YWHAQ, R3HDM4, CAMLG, YPEL3, SYTL1, RPS29, CHST13, TLE4, PDLIM2, RAB2A, RPL37, YBX3, NAPRT, PTTG1IP, UBE2D2, COX8A, IGFBP7, TNFRSF1A, PDCD5, ORAI3, CD37, HLA-E, ATP6V0C, LMAN2, MRPL57, MRPL34, NDUFS6, SLC25A3, RPL35A, VAMP2, ZNHIT1, NDUFB7, NDUFAF3, PTMS, GADD45A, SELENOH, TGFB1, DDAH2, RPLP2, TSTD1, SLC75A1, NKAIN2, HMGN1, NOL7, LTB, PPP1R35, MT-ND4L, NDUFAB1, RNF125, FHL3, SPINT2, METTL9, RSRP1, COX5A, PHYKPL, UBE2M, VPS51, RPL38, ID1, RPL35, RASSF1, AIF1, BRD7, STMN3, ISG15, UBE2B, CLU, RALY, GTF3A, DNAJC1, ZSCAN18, BAALC, ORAI1, SPINK2, TACC3, TMEM179B, IFT20, RPS15, LST1, CNPY3, CAPZB, MXD4, NME4, CCT4, DUT, RPLP1, AP1S2, HEBP1, NDUFB10, CIRBP, GSDMD, ISCA2, OXLD1, ISCU, NDFIP1, MT-ND3, HEMGN, PFN1, RNF145, PRELID1, SF1, NDUFA1, TMEM147, AP2B1, DCTN2, PTRHD1, HNRNPA0, ID2, REXO2, LAPTM4B, NDUFB1, TMEM256, TSPO, ICAM3, PRPF6, JUNB, NDUFAF8, PAWR, RPL8, COMMD7, MPLKIP, PFDN2, TNFRSF4, ETHE1, AMD1, MAP2K2, XBP1, EIF3J, FCGRT, HSPB1, PYCARD, MPC2, CHCHD2, DUSP1, EMC6, LRPAP1, LSM7, LSM2, TMED3, ITM2B, GYPC, GADD45GIP1, TRIR, VIM, PTPRA, H3-3A, PYURF, ZFP36, SMDT1, DTD1, VDAC2, CXXC5, PPDPF, SOCS2, AIP, PDCD6, AKR7A2, RPL28, CYB5R3, RTF1, LYL1, ERICH1, RPL22, PPP1R18, H4C3, DNAJC21, CCNI, EIF1, RPS4Y1, CD44, DNAJC4, YTHDC1, BTG2, JUN, KRT18, EIF3L, IRF3, CFAP97, S1PR4, PLCG2, MPG, TCEAL3, CLTA, NDUFS3, SSBP4, PHB2, SLC39A3, CDKN2D, PEBP1, STOML2, H1-2, ZSWIM7, RAB14, SERBP1, PRSS57, CCDC85B, MAP1LC3B, NCOA7, CRHBP, DYNC1I2, TPGS1, NME2, BBLN, PDCD7, HOXA9, SELENOS, DEK, CARD19, BACC1, GNAS, YBX1, BIN1, MRPL38, PPP1CA, ARPC2, MAF1, ZBTB7A, JTB, NUCB1, TCEA1, TMPO, PAK2, RAB34, SNRNP27, RPS2, TSEN34, TMA7, CD99, MTPN, UQCR11, RPS28, ARMH1, PDAP1, RPL39, GRK2, ANP32B, UBALD2, ZYX, AURKAIP1, CWF19L2, CALHM6, RAC1, EBPL, RPL18, SOCS3, SNRNP70, RBCK1, HHEX, EEF1D, KLF2, RNH1, BEX3, DPM3, DMAC1, DPYSL2, WDR70, IDS, DSTN, DTNBP1, TLE5, METTL26, H2AC20, TRA2B, NMT1, HLA-A, ATP5IF1, CDC37, UBE2Q1, EIF3F, PTGES3, LYSMD2, GNA15, CLDN15, FKBP8, CASP4, GIMAP1, RGS19, RABAC1, BRI3, TZMP1, RER1, ROMO1, HLA-B, C1QTNF4, ATP5F1E, ALKBH7, CFAP298, NDUFS7, FAM177A1, RASGRP2, SPI1, NFKBIA, TBXAS1, NT5C, BAG1, APBB1IP, RPL36A, UBE2I, SRRM2, NDUFA11, DDT, WBP1, BAX, BTG1, CBX1, RPL37A, EGFL7, CREG1, MRPS24, HLA-DPB1, NDUFV1, SMIM10L1, MRPL9, RPL13, TRAPPC5, CCS, PSMD8, RDX, GPS2, TKT, SLC25A6, NME3, CAPNS1, RPL31, TBCB, GABARAPL2, ZNRF1, MPST, ZNF581, C1QBP, CHCHD10, HOPX, CRIP1, HEBP2, HLA-DRA, MZT2A, FKBP1A, HLA-DQB1, DIPK1B, SIVA1, RPL36, PGLS, IDH2, MRPL41, KRT10, H1-10, DHRS7, CYC1, LY6E, RPS27, UPF2, RRBP1, GNB2, TPT1, TUFM, AGPAT2, CD52, TCF25, GCHFR, CD109, ADA, PSMB10, LMO2, MESD, NDUFB11, FAM219B, COX7C, HLA-DRB1, LIMD2, MT-ATP8, MCUB, VKORC1, ATP6V0B, HCST, SIL1, SIGIRR, COX5B, ECHS1, ALDH2, SERP1, STUB1, NDUFS8, NDUFC1, FXYD5, TMEM258, RBPMS, FOS, CALM1, RBM17, MLF2, TMEM160, SNF8, FAAP20, BEX2, ARL6IP4, LSP1, TIMM13, RALA, TYMP, PPA1, RNASET2, ABHD14B, MRPS34, MEF2C, EMP3, SNX3, LAGE3, PNRC1, FTH1, MRPL16, HLA-DPA1, COPE, ANKRD49, CYBA, IRF1, NICOL1, STX10, ETS1, H1-0, ZFP36L2, PURA, ARGLU1, NANS, ARPC1B, NPDC1, TUBB4B, EDF1, RAB4A, EVA1B, EIF3G, H3C4, TERF2IP, MZT2B, PIK3R1, KTN1, ABHD17A, CIB1, SQSTM1, AVP, TCEA2, PRKCSH, RGS10, RPL41, GNG5, H2AC6, JAGN1, ZNF428, GNG11, H2AJ, POLR2L, NOP53, MSRB2, MICOS13, MIF, UBXN1, LYRM1, PSIP1, MBP, TAF10, TCF4, HNRNPM, CORO1A, TOMM20, TSPAN3, PTMA, COPS9, ELOB, GNAI2, REX1BD, SCAND1, CST3

Column: gutjnl-74-6-s004.xlsx-blood-_CD34-Unnamed_7
Genes (581): FBXO7, CST7, HNRNPK, PA2G4, BCLAF1, CNTRL, NFATC2IP, CYCS, NET1, ACTN1, HACD3, SFPQ, USP48, HSP90AA1, H2AZ1, ARF4, MAPK14, RPL7L1, STOM, RBMX, TMEM14C, ZC3H15, EREG, SPCS3, MRFAP1, REXO2, PHF6, ERBIN, MTDH, NOP10, DDB1, EIF5A, PDZD8, EIF4G3, ACTN4, DCTPP1, UQCC2, CD36, MAP7, QKI, TFDP2, S100A9, VIRMA, HUWE1, SF3B1, EIF3B, HDGF, CCND2, PTGES3, SFXN1, TXNDC5, TOMM5, STAT5A, SEC61B, SSB, THOC2, CEACAM8, ARL2BP, FCER1G, SKIC3, PSMD12, PDHA1, PCNA, CANX, PRKAR1A, MT-ND4, AIG1, CEACAM6, NKG7, MT-CO2, HNRNPF, PSMA7, MBOAT2, RBM27, FTL, MPO, NDUFC2, SRSF4, SRRM1, C9orf78, BRD4, RPN1, SLC39A8, PJA2, CPNE3, GSN, DHX15, FYB1, DKC1, DEFA4, DR1, CAP1, ANKRD12, ANAPC7, HDAC2, ATM, CCT5, PIP4K2A, S100A4, PDS5B, PADI4, SLTM, SLC40A1, ELANE, SUZ12, ATG3, NSD3, ITGAE, CHD4, LYZ, HSP90AB1, SRSF2, RIF1, DDX24, SNRPD1, PTAR1, HSPE1, H2AZ2, HMGB2, HSPA9, STRAP, MT-ND5, RCC2, P4HB, MYB, RPL12, HBS1L, IRAK3, NKTR, PCLAF, GSTO1, SMC3, BIRC6, NDUFS5, ZMYND8, FAM120A, SRSF10, PRP4K, PSAP, TARS1, VPS26A, GNL3, DEFA3, PPP1CB, PIM1, TM7SF3, NCKAP1L, RBM8A, GPATCH4, EIF5B, DDX46, SRRM2, MNDA, ATOX1, CNRIP1, PABPC4, HNRNPL, H1-3, EIF1AX, ORAI2, HNRNPA2B1, DDX21, PLEK, SLC12A6, MT-CO1, GATA2, SRPK1, MYL6, VCL, SRSF3, CD177, PCNX4, DNTTIP2, MRPL51, HLTF, NDUFA13, HMGN1, TRMT10C, ARPC4, DYNC1H1, BMP2K, GYG1, LENG8, CSDE1, RAP1B, ACTB, SYNE1, RAB31, PDIA6, AGPS, GATAD1, EMB, DCP2, NCF4, CCND3, SLC44A1, VPS13A, B4GALT5, XRCC6, TUBB, RAB27A, FAR1, CTSD, SOD2, COPB2, COIL, SUGP2, IARS1, DUT, MT-CO3, CALM3, HDC, UBE2K, TUBA1B, PRPF40A, TFAM, HNRNPDL, ABO, MCM7, DCAF13, AHCYL1, MRPL27, NOP58, ABCE1, EXOSC8, TRA2B, RTN3, ITGA2B, USP1, RPL23, FCN1, MYC, ZNF770, HMGN2, ARID2, CENPF, PKIG, H1-5, RAD50, SMC2, NIPBL, EIF2S2, HNRNPD, VRK1, CDC5L, CCPG1, JPT1, IBTK, HSP90B1, LAMP2, AFF1, WDR1, NIFK, PDCD4, SRP19, G3BP1, SREK1, PRPF38B, TOMM22, NASP, SRSF11, PNN, TMEM14B, YBX1, TRIM33, PHACTR4, SET, MINPP1, SSRP1, MT-ND2, GNAQ, TRIM28, DNAJC7, THRAP3, HSPA5, TXNL1, AK6, TMA16, ATP6AP2, ANK1, HMGB1, NCOR1, TLN1, PGD, RSF1, MT-CYB, THOC7, ABCF1, LNPEP, IREB2, MRPS16, MLC1, AK2, SMC1A, FADS1, GCA, ZNF207, PRRC2C, CD24, TMEM123, TRAPPC6B, UROD, USP9X, IRF2BP2, NAP1L4, COPB1, DENND4A, PTP4A2, PBX1, SRSF1, RPL22L1, THYN1, HBD, SUPT16H, MKI67, FLOT2, BLOC1S1, DICER1, PSTPIP2, HNRNPAB, SSBP1, RGL4, HNRNPC, SYK, SCAF11, RBM25, CD46, KIF5B, MRPL13, S100P, ARPC5, CBX5, SNX5, DDX5, GSE1, MCM3, FAM107B, ZEB2, METAP2, ASH1L, PRKDC, ASAP1, APH1A, ATP5MC1, ATP6V0C, LTF, LCN2, USP22, HNRNPR, DEK, CKS2, MS4A3, CNOT1, UBE2D3, EBNA1BP2, CTNNBL1, TPI1, MLXIP, BAZ1A, HDLBP, MPP1, MAPK1IP1L, SLA, SERBP1, BASP1, ITPR2, RAD23B, ACIN1, MRPL21, DECR1, NUCKS1, UGCG, AASDHPPT, HNRNPA3, ANXA3, YTHDF2, ZC3H13, RNF130, EIF4G2, IQGAP1, TOP2B, CKAP2, APOC1, PRDX5, AMD1, DDX17, TPM1, SMC4, PUM1, EIF3A, USP47, RANBP2, RBMS1, SYNCRIP, TXN2, SPCS2, MICOS10, RAD21, TMEM141, PBRM1, ZNF148, CCAR1, HSPD1, DDX3X, YME1L1, PFN1, SPN, H1-4, CLTC, GGNBP2, CTSG, COTL1, ELOB, DCAF7, MRPL14, FUBP1, ATP5MJ, PTBP3, UPF3B, UCHL3, ANAPC5, LAMTOR1, LCP1, WNK1, CYP4F3, TENT5A, BAZ1B, FABP5, XPO1, OLFM4, LMO2, VASP, YY1, ANAPC15, SMARCA2, NME1, SRSF6, CEP350, CCNL1, SLC38A2, YWHAB, CDK6, RIOK3, PSMD7, ACTR3, COA3, ITGA4, ZDHHC2, MT-ND1, CAPZA1, MCTS1, GRN, MBD4, CCDC14, DNAJB14, SRGN, NOL8, NCOA4, NAE1, SNRNP200, GPI, BPI, ELOVL5, FOLR3, LYST, MRPL52, SETD2, LIMS1, PLIN2, SRSF7, ARID1A, LYPLA1, PSMD1, NFE2, MMP8, NFIA, DAD1, LRPPRC, ACTR2, ENY2, GALNT1, PGLYRP1, DAAM1, PAICS, COPS3, SSR3, LPCAT2, VPS13C, SOS1, PHIP, BCCIP, ALOX5AP, CYSTM1, RNMT, KPNB1, OAZ1, RAP2B, NHP2, PPIB, RUVBL1, S100A6, EPRS1, TOMM20, PPP1R12A, CISD2, RNASE2, MRPL40, SMCHD1, BLVRB, ADD1, NONO, TNPO1, H4C3, LARP1, TUBA1C, ARL8B, IPO5, YWHAH, CYBB, LBR, RAN, MYH9, UQCRFS1, BUB3, EPS15, TMEM87A, STAG2, ZFP36L1, HADHA, RFLNB, TNFAIP8, ANP32E, COA4, NAA38, HPF1, DLD, PDCD10, ARFGEF1, STXBP5, GTF2I, XRCC5, AGO3, SRI, HNRNPU, XRN2, MAT2A, CAT, RPS17, OGA, MT-ATP8, S100A8, CAST, LARS1, FAM162A, TFRC, SEC63, PHPT1, MED13, SMARCC1, CASP3, DLC1, SLC71A2, NUCLEOLIN, CBX3, SH3KBP1, SLC25A37, CMTM6, SLPI, ARMC8, TOPORS, PCMT1, CALM1, TSPO, DHX9, CDA, CSNK2A1, MSRB1, HNRNPH1, RBM4, CSTA, ZNF451

Column: gutjnl-74-6-s004.xlsx-blood-_CD34-Unnamed_8
Genes (231): EEF1G, RPL18A, RPS19, RACK1, HLA-DRA, RPLP1, NAA38, COPE, LIMD2, POLR2L, RPL35, EGR1, KDELR1, TMA7, FAU, RPL36A, HLA-DPB1, DDX5, ATP5MG, RPL22, H3C4, RPL37A, FIBP, TECR, GSTZ1, H1-4, DDIT3, HLA-DMB, HCST, JUNB, LAPTM5, H1-2, EEF1B2, H3-3B, RPL23A, UQCC5, SNRPF, ATP5MK, NDUFV1, DDX50, RPL32, STING1, IER2, ELOB, RPL37, SNRPD2, RPL27, CD69, RPS18, FHL1, CLEC2B, POLR2E, RPL36, RPL26, HSPB1, CCS, DPM3, TRMT1, RPL3, SCRN2, NDUFC1, APEX1, TMSB10, CRHBP, MCRIP1, CD74, RPL30, NDUFA1, TPT1, GPSM3, H2AC6, NDUFB2, MT-ND4L, PIH1D1, LST1, RPS27, PRMT1, UQCRB, ZFP36, SIRAL2, TMEM219, MRPL52, TOMM7, RPS23, ID1, ATP5F1E, SRSF3, ROMO1, PRSS2, EEF1D, COPS9, MLLT3, MRPL28, RPL41, RPS5, VDAC2, CD52, RPL21, MRFAP1, MIDN, POLR2I, CIB1, CRIP1, FXYD5, RPS29, PLCG2, HLA-DPA1, GADD45B, UXT, EIF1, PTMA, DMAC1, RPS9, TSTD1, HLA-DQB1, PMAIP1, RPL29, H2AC12, CCT7, RPS28, C12orf76, CSTB, STX8, TMEM256, CD37, RPS21, ATP5ME, NDUFA3, H4C3, H2AC8, OST4, IDH3B, PFDN2, ZNF394, ZFAND1, NOP10, RPL10, RPL18, NUDT2, RPL39, SNRPN, GAPDH, CLEC9A, NDUFS8, PET100, MNMIP1, CYTIP, RPS24, EEF1A1, RPS26, BTG2, CYB5D2, IFITM1, COMMD6, EDF1, RPL13A, HLA-DRB1, CORO1A, AIP, DENND6B, DUSP1, ITPA, UBL7, RPL31, DDAH2, SYF2, H2BC9, FOSB, UQCR11, ALDH1A1, RPL11, RPS25, AKR1A1, TMEM258, RPL27A, COX8A, FOS, EMP3, ZNHIT1, RPL7A, EIF3L, PRPF6, RPL36AL, NDUFA11, ATP5IF1, RPL28, TIMM13, RPS12, RPS15, ID2, H2AC15, AMD1, GNG11, IFI27L2, COX7C, RPS14, PQBP1, H4C5, CIRBP, NBEAL1, AKR1C3, RPL34, RPS8, RPL38, ATXN7L3B, FMC1, EIF3G, APRT, NDUFB7, PFDN1, TM4SF1, CLU, NDUFB1, EIF1B, CDC37, AIF1, SLC25A6, RPLP2, RPL5, COX6B1, TKT, TZMP1, WDR54, RPS15A, CEACAM4, RPL12, RPS13, RPS3, IDH3G, RPL35A, UBC

Column: gutjnl-74-6-s004.xlsx-blood-_CD34-Unnamed_9
Genes (137): CDKN2D, LTB, LCP1, MT-ND5, RBMS1, P4HB, MYL6, CD2, ATL3, MS4A3, MT-CO3, PRF1, CTSD, NCOR2, LAMTOR4, RGL4, MOB1A, UGCG, CELF2, DEFA4, RNASE2, CYTIP, PTK2B, CD3E, ARPC5, SAMHD1, S100A12, BPI, S100A11, HMGN2, ACTR3, CORO1A, CST7, MT-CO1, TNFAIP8, MMP8, SRGN, ANP32E, ACTB, FOLR3, S100A4, FYB1, ETS1, TUBA4A, CD3G, UFD1, CTSG, S100P, STK17B, UQCR10, PPP2R5C, CYBB, MSN, IL7R, S100A8, SELPLG, IFITM2, REEP5, LCN2, ATP5F1E, CD3D, ATM, PCSK7, B2M, VSIR, LYZ, LGALS3, JAK3, ARHGAP25, NKG7, RNF213, IQGAP1, S100A6, CAP1, ARPC1B, LRRFIP1, TRAF3IP3, ARL4C, PFN1, PKM, COX17, POMP, FUS, ARF6, GLRX, MNDA, HNRNPA2B1, CLEC2D, ARHGDIA, CYSTM1, RNASEH2B, SLPI, PSMB9, CALM1, FAM107B, MT-ND1, SMCHD1, HMGB2, JPT1, BTG1, CD48, TMSB10, CMTM6, CRIP1, ATP6V0D1, BASP1, TMSB4X, HLA-B, GZMB, CARHSP1, CEACAM6, NUDT21, NEDD8, FCER1G, CD24, MPO, IL32, LYST, ITGB1, CENPF, GZMA, DEFA3, GNLY, CDC42SE1, ALOX5AP, SLFN5, MYL12A, CENPK, HLA-A, TENT5A, AGTRAP, RIPOR2, GIMAP4, S100A9, EVL, VCL, COTL1
